Source: Rummagene, which extracts columns of genes from supplementary tables. Genes are given as human symbols even where the study used another organism, and not in the table's order.

Genes (10): FSTL3, CRLF1, DPYSL3, SERPINE1, SGCB, PLOD3, SLIT2, GLIPR1, SPOCK1, INHBA
Column: 12920_2024_Article_1869.nxml-Table_2-EMTmRNA

Genes (15): MAF, C5orf58, MCTP2, ATAD2, ANKRD53, LGI4, FABP3, BARHL1, CADM1, RARRES2, NR1D1, MRAP2, PAMR1, KRT83, DCLRE1B
Column: 12920_2024_Article_1869.nxml-Table_3-DEmRNA

Paper: PMC11020336
